Gene lists read by software from the paper's tables and supplementary files (Rummagene). Names were converted to human gene symbols, whatever the organism studied; row order is not kept.

Genes (5): B4GALT1, IFT27, IPCEF1, MYH9, SMU1
Column: pgen.1005352.s003.docx-0-3
Caption: **S2B Table**  A. Kidney tissue-compartment eQTL in AI biopsy participants corresponding to genomic regions determined by trans-ethnic meta-analysis GWAS results (Table 2). B. Differential expression of genes occurring in genomic regions determined by trans-ethnic meta-analysis GWAS candidates (Table 2).(DOCX)  Click here for additional data file

Genes (8): APOL1, CNKSR3, KDM4D, MYH9, NAV3, SCAF8, SCN1A, SORCS3
Column: pgen.1005352.s003.docx-1-2

Genes (17): ANGPT2, ATP8A1, C6orf120, GUCY1A1, IFT27, IPCEF1, ITGA6, KALRN, LDHC, MPRIP, MYH9, NTAQ1, PRKN, RAPGEF5, SFTPD, SUCLG2, TOMM7
Column: pgen.1005352.s004.docx-0-African_Ancestry_3
Caption: **S3A Table**  A. Kidney tissue-compartment eQTL in AI biopsy participants corresponding to genomic regions determined by candidates from ethnicity specific GWAS (Table 3) B. Differential expression of genes occurring in genomic regions determined by candidates from ethnicity specific GWAS (Table 3).(DOCX)  Click here for additional data file

Genes (29): ABTB3, ANXA11, APOL1, ASAP1, CCDC14, CNKSR3, CNTNAP2, CYRIB, GUCY1A1, IGSF22, ITGA6, ITPR1, JAK1, KDM4D, MAT1A, MED13L, MTSS1, MYH9, MYLK, RBMS3, RYR3, SCAF8, SOX11, SUCLG2, TBC1D31, THBS2, TNFRSF19, XRCC2, ZHX2
Column: pgen.1005352.s004.docx-1-African_Ancestry_2

Paper: PMC4549309
